Gene lists read by software from the paper's tables and supplementary files (Rummagene). Names were converted to human gene symbols, whatever the organism studied; row order is not kept.

Genes (23): BDNF, CADM2, DNAJC27, FANCL, FTO, GNPDA2, HOXC13, KCTD15, LINGO2, LRP1B, LY86, MAP2K5, NFE2L3, NRXN3, PRKD1, RPL27A, RSPO3, SEC16B, SH2B1, TFAP2B, TMEM18, TNNI3K, VEGFA
Column: 41598_2019_47283_MOESM1_ESM.docx-1-Gene
Caption: models (yes/no) with weight loss during the follow-up as the dependent variable (Supplemental Table **1**)  Supplemental material

Paper: PMC6656717
